Paper: PMC6715650
Source: Rummagene, which extracts columns of genes from supplementary tables. Genes are given as human symbols even where the study used another organism, and not in the table's order.

Column: 41598_2019_48746_MOESM5_ESM.xlsx-NAS_network_centrality-gene_symbol
Caption: and 12 were significantly enriched for these hub nodes (Bonferroni adjusted p values: 2e-12, 3e-**4**)  Supplementary file 4
Genes (2124): A1CF AADAT AAR2 AARS2 AASS ABAT ABCA1 ABCB11 ABCB4 ABCB6 ABCE1 ABCF2 ABI1 ABI3 ACAD10 ACADSB ACER1 ACKR3 ACOT12 ACP5 ACTB ACTG2 ACTL10 ACTR10 ACTR1A ACTR2 ACTR3 ACVR1C ACVR2B ADA ADAM17 ADAMTS3 ADAMTSL1 ADCY1 ADCY10 ADCY5 ADD2 ADH6 ADHFE1 ADRB2 AEN AGAP1 AGFG1 AGL AGPAT1 AGPAT2 AGXT AGXT2 AIMP2 AJUBA AK3 AK9 AKAP6 AKAP8 AKAP9 AKR1B10 AKTIP ALDH18A1 ALDH3A1 ALDH6A1 ALDH7A1 ALG2 ALG3 ALOX5AP ALS2 AMD1 AMT AMY2B ANAPC13 ANAPC5 ANAPC7 ANGPT2 ANKLE1 ANKRD28 ANKRD45 ANKZF1 ANLN ANPEP ANXA1 ANXA11 ANXA2 ANXA5 ANXA7 AOX1 AP1AR AP1B1 AP1S1 AP2S1 AP3B1 AP3M1 AP3S1 AP4S1 AP5S1 AP5Z1 APEX1 APOBEC3G AR ARCN1 ARF1 ARF3 ARF4 ARF6 ARFGAP2 ARFGAP3 ARHGAP11A ARHGAP30 ARHGAP31 ARHGAP35 ARHGAP9 ARHGDIA ARHGDIB ARHGEF10 ARHGEF10L ARHGEF12 ARHGEF16 ARHGEF4 ARHGEF7 ARID1B ARID4A ARID4B ARL1 ARL4A ARL8B ARNT ARPC2 ARPC3 ARPC4 ARPC5 ARPC5L ARRDC3 ARRDC4 ASAH1 ASAP3 ASB4 ASCC3 ASH1L ASNS ASPN ASS1 ATF3 ATF6B ATG14 ATG2B ATG3 ATG4A ATG5 ATP10B ATP1A3 ATP1B3 ATP5MC1 ATP5PB ATP6AP1 ATP6AP2 ATP6V0B ATP6V0C ATP6V0D1 ATP6V0E1 ATP6V1E1 ATP6V1E2 ATP6V1F ATP6V1G1 ATP7B ATP9A ATP9B ATXN1 AZGP1 B2M B3GALT1 B3GALT6 B3GAT1 B4GALT2 B9D1 BAG3 BAK1 BATF BAX BBC3 BBS1 BBS12 BBS4 BCAR3 BCAS2 BCL11B BCL2A1 BCL2L1 BCLAF1 BDNF BICD1 BIRC3 BLNK BLOC1S2 BLOC1S6 BLVRA BMAL2 BMP1 BMP2 BMPER BMPR1B BNIP3L BNIPL BOLA2B BOLA3 BPGM BRAF BRCC3 BRD1 BRD8 BRF1 BRIP1 BRK1 BRMS1 BRSK2 BSG BTF3L4 BTG2 BUB1 BUB3 BYSL C1GALT1C1 C1QBP C3AR1 C5 C6 C8A C8B CACNB2 CACNG8 CALCOCO1 CALCOCO2 CALR CALU CAMK1D CAMK2D CANT1 CAP1 CAPG CAPN3 CAPN8 CAPNS1 CAPRIN1 CAPZA1 CAPZB CARD11 CARD14 CARD16 CARNS1 CARS2 CASP1 CASP3 CASP4 CASP6 CASP7 CASP9 CATSPERD CATSPERG CAV2 CBFA2T2 CBL CBS CBX2 CBX3 CBY1 CCL2 CCL20 CCL3 CCL4 CCN4 CCNA2 CCNB1 CCNB1IP1 CCND1 CCNDBP1 CCNE1 CCNG1 CCNG2 CCP110 CCR2 CCR4 CCR5 CCT2 CCT3 CCT4 CCT5 CCT6A CCT6B CCZ1 CD151 CD1C CD2 CD22 CD247 CD2BP2 CD300LB CD3D CD48 CD5 CD53 CD58 CD59 CD63 CD69 CD74 CD80 CD82 CD83 CD93 CDC123 CDC20B CDC23 CDC42 CDC42SE1 CDC45 CDC5L CDC6 CDCA4 CDCA5 CDCA7L CDCA8 CDH17 CDH2 CDH23 CDH7 CDH8 CDK1 CDK13 CDK19 CDK2AP1 CDK4 CDK5 CDKN1A CDKN1B CDKN2B CDKN2D CDKN3 CDNF CELF1 CENPC CENPU CENPV CEP164 CEP192 CEP78 CFL1 CGN CH25H CHAD CHAF1B CHCHD4 CHD2 CHD6 CHGB CHI3L1 CHMP2B CHMP4B CHMP5 CHN2 CHPF CHRD CHRDL2 CHRNA2 CHRNG CHST11 CHSY3 CIRBP CKLF CKS1B CKS2 CLASP1 CLASRP CLDN12 CLDN14 CLDN22 CLK1 CLK4 CLNK CLPX CLTA CLTB CLTC CMPK1 CMTM3 CNGA1 CNIH1 CNKSR2 CNOT11 CNOT2 CNOT4 CNR2 CNTNAP1 CNTNAP4 COA7 COBL COG7 COG8 COL14A1 COL19A1 COL1A1 COL1A2 COL24A1 COL28A1 COL3A1 COL4A1 COL4A2 COL4A6 COL5A1 COL9A1 COMMD5 COPB1 COPE COPS3 COPS4 COPS5 COPS8 COPZ1 CORO1A CORO1C COX5A COX6B2 CP CPSF4 CPSF6 CREB3 CREBBP CREBZF CRHR2 CRIPT CRY2 CRYZ CRYZL1 CSE1L CSGALNACT2 CSMD3 CTCFL CTNNA3 CTNNBL1 CTNND1 CTSA CTSD CTSS CTSZ CTTNBP2NL CUL1 CUL3 CWF19L2 CX3CR1 CXCL1 CXCL10 CXCL11 CXCL16 CXCL6 CXCL9 CXCR3 CXCR4 CYB5R3 CYB5R4 CYCS CYP1A2 CYP2C19 CYP46A1 CYP4F3 CYSLTR1 CYSTM1 CYTH1 CYTH2 DAAM2 DACH2 DAD1 DAGLA DAPK1 DAXX DBH DCAF11 DCAF13 DCAF6 DCAF8 DCC DCK DCLK1 DCLRE1B DCN DCTN1 DCTN2 DCTPP1 DCUN1D2 DCUN1D4 DDA1 DDIT3 DDIT4 DDX19B DDX21 DDX23 DDX39A DDX46 DDX5 DDX6 DEFB1 DEGS1 DENR DERL1 DERL2 DERL3 DFFB DGCR8 DGKA DGKD DGUOK DHRS7 DHRS9 DHX29 DIABLO DIAPH2 DIAPH3 DIRAS3 DLG2 DLGAP5 DMAC2L DMD DMWD DNAH11 DNAJA1 DNAJB1 DNAJB11 DNAJB13 DNAJB7 DNAJB9 DNAJC12 DNAJC19 DNAJC5B DNAJC6 DNASE1 DNHD1 DOCK4 DOK2 DOLK DPAGT1 DPH1 DPH2 DPH3 DPM1 DPM2 DPYD DRAP1 DSCAM DSG1 DSG2 DSG3 DST DSTN DTD1 DTL DTNA DTNBP1 DUOX1 DUSP22 DUSP5 DUSP8 DUT DYNC1I2 DYNC1LI1 DYNC2I1 DYNLL1 DYNLRB1 DYNLT1 DYNLT2 E2F1 E2F3 EAF2 ECE1 EDF1 EEF1A2 EFCAB6 EFNB3 EGFR EGLN2 EGR2 EGR3 EHD4 EHMT1 EIF1 EIF1B EIF2S2 EIF4B EIF4E3 EIF4G2 EIF4G3 EIF5A EIF6 ELF1 ELF2 ELL2 ELMO1 ELMO2 ELP2 EMC3 EMC6 EMC7 EMC8 EMP2 ENG ENO1 ENOPH1 ENPP1 ENPP6 ENTPD4 EPAS1 EPB41L5 EPC1 EPHA10 EPHA3 EPHB1 EPHB2 EPHB6 EPHX2 EPN2 EPS8 ERBB3 ERC1 ERCC6 ERCC6L ERLIN2 ERN1 ERN2 ERRFI1 ERVW-1 ESCO1 ESR2 ESRP2 ETF1 ETV6 ETV7 EXD1 EXOC3 EXOSC10 EXOSC2 EZH1 EZR F11 F2 F2R F2RL1 FABP4 FABP5 FADD FAN1 FARP2 FARSB FAS FASLG FAT1 FAXDC2 FBLN5 FBP1 FBXL13 FBXL4 FBXL7 FBXO15 FBXO2 FBXO25 FBXO30 FBXO31 FBXO45 FBXO8 FCGR2A FCSK FDXR FECH FEN1 FER FERMT2 FERMT3 FGD4 FGF21 FGF5 FGFR3 FGFR4 FGR FIBP FJX1 FKBP1A FKRP FLII FMN2 FMOD FMR1 FNBP4 FOS FOXO4 FOXP1 FOXP2 FPGS FPR3 FRYL FSCN1 FSTL3 FTH1 FUT1 FUT2 FUT8 FZD3 G3BP2 GAB1 GABARAP GABRA2 GABRE GABRP GALC GALNT1 GALNT18 GCAT GCC2 GCDH GCNT2 GDF15 GDF7 GEMIN2 GEMIN4 GET3 GFAP GGA1 GGCT GGPS1 GGT5 GID4 GID8 GIGYF1 GIGYF2 GINS2 GINS3 GIPC1 GIPC2 GLI1 GLIPR1 GLIPR2 GLIS2 GLRA1 GLRA3 GLRX2 GLRX3 GLYCTK GM2A GMFB GMFG GMPS GNA12 GNA13 GNAI3 GNAS GNAT1 GNB2 GNG10 GNG11 GNG12 GNG5 GNMT GNPDA1 GNS GOLGA4 GOLGA5 GOLPH3 GORAB GORASP2 GOSR2 GP1BB GPAT2 GPC2 GPC4 GPI GPNMB GPR17 GPR65 GPRASP1 GPRIN1 GPX1 GPX3 GRB10 GRB14 GRB2 GRB7 GRIA2 GRIK2 GRIN3A GRTP1 GRWD1 GSKIP GSS GSTM2 GTF2F2 GTF3C3 GTF3C6 GTSE1 GYS1 GYS2 GZMA H1-2 H1-3 H1-5 H2AC12 H2AC13 H2AC14 H2AC18 H2AC6 H2AC7 H2AC8 H2AX H2AZ1 H2AZ2 H2BC12 H2BC13 H2BC14 H2BC15 H2BC17 H2BC3 H2BC5 H2BC9 H3C1 H3C14 HAP1 HAT1 HAUS2 HAUS4 HAVCR2 HCAR1 HCCS HCST HDDC3 HDLBP HECTD1 HELLS HEPH HERC2 HEXA HEXB HGF HIF3A HLA-A HLA-B HLA-DMA HLA-DMB HLA-DPB1 HLA-DRA HLA-DRB1 HM13 HMBS HMGA1 HMGB2 HMGN1 HMMR HNF1A HNRNPH1 HOGA1 HOMER2 HOMER3 HPS1 HPS5 HPSE HSBP1 HSFX2 HSFY1 HSP90AA1 HSPA13 HSPA4 HSPA4L HSPA5 HSPA6 HSPA8 HSPH1 HTATIP2 HTN1 HTN3 HTR1D HTR2A HTR2B HTR3B HTR7 HTRA1 HTRA4 HYAL2 HYDIN ICAM1 ICMT ICOS IER3 IER3IP1 IER5 IFI30 IFIT5 IFNGR1 IFNGR2 IFT122 IFT172 IFT43 IFT46 IFT81 IFT88 IGF1 IGFBP7 IGSF5 IKZF1 IL12RB2 IL1B IL1RAP IL32 IL6R ILF2 ILK IMPA1 IMPDH1 ING5 INHBE INO80C INPP5B INSR INTS10 INTS4 INTS6 INTS7 INTS8 INVS IP6K3 IPO5 IPO8 IQGAP3 IRAK1 IRS1 IST1 ITCH ITGA4 ITGAE ITGAM ITGAV ITGAX ITGB1 ITGB2 ITIH4 ITK ITM2B ITPKC ITPR2 ITSN1 JAZF1 JMJD1C JUN JUNB JUND JUP KANK1 KAT7 KCNA7 KCNC4 KCND3 KCNE4 KCNJ6 KCNMB1 KCNS2 KCNV1 KCTD10 KDELR3 KDM2B KDM5A KDM7A KHDRBS1 KIAA0513 KIF19 KIF2A KIF5B KIFC1 KLC1 KLC4 KLF12 KLF6 KLF8 KLHDC1 KLHL24 KLHL8 KLHL9 KLK2 KLRB1 KLRD1 KLRF1 KMT2A KPNA2 KPNA3 KPNA4 KPNA6 KRIT1 KRT18 KRT8 KTN1 L3MBTL1 LAMC3 LAMP2 LAMTOR1 LAMTOR3 LAMTOR5 LANCL1 LAPTM5 LASP1 LCAT LCLAT1 LCP1 LEF1 LEMD3 LFNG LGALS1 LGALS3 LGALS3BP LGALS4 LGALS9 LIN28A LIPA LLGL1 LMNB2 LMO7 LPA LPAR6 LPCAT1 LPIN3 LPL LPO LPP LRIG1 LRIG2 LRIG3 LRP6 LRR1 LRRC32 LRRFIP2 LRRK2 LRRTM3 LRRTM4 LSM1 LSM11 LSM14B LSM2 LSM4 LSM5 LSP1 LUC7L LUC7L3 LUM LYN LYRM7 LYZ MACROH2A1 MACROH2A2 MAD2L1 MAD2L1BP MAD2L2 MAEA MAGED2 MAGI1 MAGI2 MAGOHB MAK MAML3 MAN2A1 MANF MAOA MAP1LC3A MAP1LC3B MAPK1 MAPK8IP3 MAPKAPK2 MAPRE1 MARCKS MARCKSL1 MARS2 MAST1 MAU2 MAVS MBNL3 MCM2 MCM3 MCM4 MCM6 MCTS1 MDH1 MDH1B MDM4 ME1 ME2 MEAF6 MED10 MED13 MED13L MED21 MED23 MED27 MED31 MED7 MED8 MEF2A MEIS2 MEOX2 MET METTL1 MGAT2 MGST1 MIA3 MICAL3 MICALL1 MIF4GD MINPP1 MIPOL1 MKI67 MKKS MKLN1 MLF2 MLH3 MLXIPL MMD MMGT1 MMP15 MMP19 MMP9 MMUT MOB1A MOB1B MOB4 MOCS1 MOGAT1 MOK MON2 MORF4L2 MOSPD2 MOV10L1 MPDZ MPHOSPH6 MPHOSPH8 MPP4 MPRIP MPZL1 MRAS MREG MRFAP1 MRGBP MRI1 MRPL13 MRPL15 MRPL17 MRPL27 MRPL36 MRPL42 MRPL44 MRPL47 MRPL50 MRPL51 MRPS10 MRPS11 MRPS18C MRPS35 MRPS5 MRPS6 MRTFA MRTO4 MSH2 MSL3 MSN MSR1 MTA1 MTA2 MTARC2 MTCH2 MTF2 MTHFD1 MTHFD1L MTIF3 MTMR10 MTMR2 MTMR3 MTMR4 MTMR6 MTPN MTRFR MTSS1 MTUS1 MUC5B MUTYH MXD1 MYBL2 MYC MYCBP MYD88 MYH11 MYH3 MYL10 MYL12B MYL6 MYLK MYO15A MYO18A MYO1B MYO9A MZT1 NAAA NABP2 NAGK NAGS NANOG NAP1L1 NAP1L5 NAPEPLD NASP NAV3 NBN NCALD NCAPD3 NCAPG NCAPH NCBP1 NCF2 NCOA2 NCOR1 NDRG2 NDUFA8 NDUFB2 NDUFB5 NEDD4 NEGR1 NELFA NEU1 NEU3 NEU4 NFASC NFATC3 NFKBIE NFRKB NFX1 NFYC NIBAN2 NIFK NINJ1 NINL NIPSNAP3A NKTR NLRC4 NLRP12 NME1 NME2 NMI NODAL NOP10 NOS1AP NPC2 NPFFR1 NPHP3 NR1I2 NR1I3 NR2C1 NR2C2 NR3C2 NR5A2 NRAS NRBF2 NRG4 NRIP2 NRIP3 NRXN1 NSFL1C NSRP1 NSUN6 NTN4 NTSR1 NUDT16 NUDT16L1 NUDT4 NUDT5 NUMA1 NUP107 NUP160 NUP210 NUP54 NUP62 NUP98 NUTF2 NVL NXT1 OAT OAZ1 OAZ2 ODC1 OFD1 OGA OGFOD1 OLA1 OPRL1 OPRM1 ORC2 ORC4 OSTC OTUB1 OTUD4 OVCA2 OXT P2RX1 P2RX3 PAAF1 PABPC1L2A PACSIN3 PAIP1 PAIP2B PAK1IP1 PAK2 PALS1 PAN3 PARD3 PBK PBLD PC PCBP1 PCK2 PCLO PCM1 PCNA PCSK1 PCSK2 PCSK5 PDCD11 PDCD6 PDCL3 PDE6A PDE6D PDF PDGFA PDGFC PDLIM5 PDRG1 PDS5A PEA15 PEF1 PELI2 PEPD PERP PEX14 PEX3 PEX6 PFDN2 PFDN4 PFKFB1 PFKFB4 PFN1 PGAM1 PGD PGK1 PGM1 PGM3 PGP PHC2 PHF8 PHLDB2 PHLPP1 PHPT1 PI4K2A PIGG PIGK PIGL PIGN PIGT PIGV PIGX PIGY PIK3C2G PIK3CG PIK3R2 PIK3R3 PIRT PITPNM3 PIWIL2 PKN2 PLA2G4D PLA2G7 PLAA PLAAT3 PLAU PLBD1 PLCE1 PLCG2 PLD1 PLEK PLEKHM3 PLG PLGRKT PLIN2 PLIN3 PLIN5 PLK2 PLOD3 PLS3 PLXNB1 PLXND1 PMP2 PNISR PNO1 PNPLA7 PODN POGZ POLE POLE3 POLG2 POLL POLQ POLR2G POLR2K POLR2L POLR3A POLR3E POMP POMT1 PORCN POSTN POU2F1 POU5F1 POU5F1B PPA1 PPARA PPIA PPIL1 PPL PPP1CA PPP1R1A PPP1R8 PPP2CA PPP2CB PPP2R5C PPP6R2 PPP6R3 PRCP PRDM1 PRDM14 PRDM5 PRDX1 PRDX4 PREB PREP PREX1 PRKAA1 PRKAG2 PRKCA PRKCE PRKCH PRKG2 PRMT7 PRODH PRPF3 PRXL2B PSAP PSENEN PSIP1 PSMA1 PSMA3 PSMA4 PSMA5 PSMA6 PSMA7 PSMB10 PSMB2 PSMB3 PSMB5 PSMB8 PSMB9 PSMC2 PSMC3 PSMC4 PSMD1 PSMD10 PSMD13 PSMD14 PSMD2 PSMD6 PSMD7 PSMD8 PSME1 PSME2 PSME3 PSMG1 PTAFR PTBP3 PTCD3 PTGES3 PTGES3L PTGFR PTGIS PTGR3 PTH1R PTK2 PTK2B PTMA PTPN3 PTPRC PTPRE PTPRK PTPRO PTTG1 PUM1 PXDNL PYCARD PYGB RAB10 RAB11A RAB17 RAB1A RAB32 RAB33B RAB35 RAB4B RAB5A RAB5C RAB6A RAB7A RAB8B RAB9A RABAC1 RABEP1 RABGGTB RABIF RAC1 RACGAP1 RAD51C RAD52 RAD54L2 RALA RALGAPA1 RALGAPA2 RAN RANGRF RAP1A RAP1B RAP2A RAP2B RASEF RASSF2 RASSF3 RASSF4 RB1 RBBP4 RBBP6 RBBP7 RBFOX2 RBL2 RBM17 RBM25 RBM34 RBM39 RBM5 RBM8A RBMS1 RBX1 RCC2 RECK RECQL RECQL5 REEP2 REEP3 REEP5 REL RELB RELN REN REPS1 REV1 RFC1 RFC2 RFC4 RFK RFX5 RGCC RGPD1 RGPD3 RGS1 RGS10 RGS17 RGS19 RGS3 RGS5 RGS9 RHEB RHOA RHOC RHOD RHOG RHOQ RHOU RICTOR RIMS2 RIPK3 RIT1 RNASEK RND2 RNF123 RNF125 RNF145 RNF187 RNF19B RNF216 RNF217 RNFT2 RNPC3 RORA RORC RPA4 RPF1 RPF2 RPL22L1 RPL26L1 RPS6KA1 RPS6KA5 RPS6KB1 RRAGA RRAGC RRAS RRM2B RRP12 RRP36 RTF1 RTN1 RTN3 RUFY2 RUNDC3A RUNX1 RUSC1 RUVBL2 S100A10 S100A11 S100A4 S100A8 S100A9 S1PR2 SAC3D1 SAE1 SAFB SAFB2 SAG SAMHD1 SAP18 SAR1A SARDH SARNP SART3 SATB1 SCAP SCD5 SCG3 SCG5 SCLT1 SCN2A SCN3A SCN3B SCN5A SCN8A SCN9A SCNN1D SCNN1G SCO2 SCYL3 SDAD1 SDC2 SDCBP SDCCAG8 SDF2L1 SDR42E1 SEC14L5 SEC16A SEC23A SEC23B SEC24A SEC24C SEC24D SEC61A1 SEC62 SENP2 SENP3 SEPHS2 SEPSECS SEPTIN14 SEPTIN6 SERPINB6 SERPINB8 SERPINC1 SERPINE1 SERPINE2 SERPINF2 SERPINH1 SERTAD1 SERTAD3 SET SETDB1 SETDB2 SF3B1 SF3B4 SF3B5 SFI1 SFTPB SFTPD SGCB SGK1 SGMS1 SGPP1 SH2B1 SH2B3 SH2D3A SH3BGRL SH3GLB1 SH3PXD2A SH3RF2 SHC1 SHC4 SHISA9 SHPRH SIK2 SIM2 SIRPA SIRT1 SIRT5 SIRT6 SKA1 SKA2 SKA3 SKIC3 SKP1 SLA SLBP SLC11A2 SLC12A1 SLC12A6 SLC16A4 SLC17A5 SLC1A3 SLC22A4 SLC24A1 SLC25A20 SLC25A21 SLC25A27 SLC25A37 SLC27A1 SLC27A5 SLC2A8 SLC35A2 SLC5A5 SLC9A6 SLC9D1 SLCO1A2 SLCO1B3 SLTM SMAD4 SMARCA2 SMARCE1 SMC2 SMCO4 SMG1 SMPD3 SMS SMTN SMYD2 SNAI1 SNAPC2 SNAPC4 SNRNP27 SNRNP40 SNRNP70 SNRPD1 SNRPE SNURF SNX3 SORBS1 SORBS2 SORD SORL1 SOX4 SOX9 SP4 SPAG9 SPATA25 SPC25 SPCS3 SPEN SPI1 SPIRE2 SPOP SPP1 SPRYD3 SPTBN2 SQSTM1 SRA1 SRC SRD5A3 SRGAP3 SRGN SRM SRP14 SRP19 SRPK1 SRPRB SRPX2 SRSF11 SRSF5 SRXN1 SS18 SSBP1 SSBP2 SSR1 SSR3 ST13 ST3GAL1 ST3GAL6 ST6GALNAC4 STAR STARD13 STARD3NL STARD8 STAT5B STAT6 STING1 STIP1 STK17A STK3 STK38 STMN1 STMN2 STRAP STRN3 STX10 STX11 STX3 STX5 STXBP1 SUB1 SUDS3 SUN2 SUPT4H1 SUV39H2 SUZ12 SYCP1 SYCP3 SYDE2 SYK SYNCRIP SYNE1 SYNE2 SYNE3 SYNJ2 SYT1 TAC4 TACR2 TAF1 TAF10 TAF13 TAF1C TAF6L TAF8 TAF9 TAGLN2 TALDO1 TAP1 TAPBP TARS2 TARS3 TAS2R3 TAS2R5 TAX1BP1 TAX1BP3 TBC1D2 TBC1D22B TBC1D7 TBCB TBL1X TBX3 TCEA3 TCEANC TCF7 TCF7L1 TCF7L2 TCOF1 TCTN1 TCTN2 TEC TFAP4 TFDP2 TFE3 TFG TFIP11 TFPI TFR2 TGFB1 TGFBI TGFBR1 TGFBR3 THBS1 THBS2 THBS3 THOC1 THOC6 THRB THY1 TIAM1 TICAM1 TIMM17A TIMP1 TIMP2 TIPRL TIRAP TJP2 TKT TLK2 TLL2 TLR3 TLR7 TLR8 TMC1 TMED2 TMED3 TMED5 TMED7 TMED9 TMEM67 TMPRSS11B TMSB4X TMTC1 TMTC3 TMX1 TMX2 TMX3 TNF TNFRSF1B TNFRSF21 TNFSF13 TNIP3 TNKS TNRC6B TNRC6C TNS4 TOE1 TOM1L1 TOMM34 TOMM40 TOMM40L TOMM5 TOP2A TOR1A TOR1AIP1 TP53I3 TP53INP1 TPD52L2 TPH2 TPM4 TRAM1 TRAP1 TRAPPC1 TRAPPC13 TRAPPC3 TRAPPC3L TRAPPC8 TREM2 TRIM2 TRIM9 TRIP6 TRIT1 TRMT10B TRMT10C TRMT6 TRPC3 TRPM1 TRPM3 TRPS1 TRPV1 TRPV2 TSC1 TSC2 TSC22D1 TSEN2 TSFM TSG101 TSHR TSPAN3 TSPO TSPYL6 TTBK2 TTC1 TTC12 TTC21B TTC6 TTF2 TUBA1B TUBA1C TUBB4B TUBG1 TUBG2 TUBGCP3 TUBGCP4 TUBGCP6 TUT4 TWF1 TWSG1 TXLNA TXLNG TXN TXNDC12 TXNDC17 TXNDC5 TXNDC9 TXNL1 TXNRD1 TYMP TYROBP UBA3 UBAP1 UBD UBE2A UBE2C UBE2F UBE2J1 UBE2K UBE2L3 UBE2M UBE2N UBE2T UBE2V2 UBE2Z UBE3D UBL7 UBLCP1 UBR2 UBR3 UBR4 UBR5 UBXN11 UCHL3 UCP2 UFM1 UGCG UGT1A3 UGT2B15 UGT2B4 UHRF2 UNC119 UNC80 UPF2 UQCRFS1 UQCRQ USP14 USP33 USP34 USP53 USP8 UTP15 UTP18 UTP25 UTP3 UXS1 VAMP5 VAMP7 VAMP8 VAPA VAV2 VBP1 VCAN VCP VENTX VIM VMA12 VMA21 VMP1 VPS13B VPS25 VPS26A VPS45 VPS51 VTA1 VWA1 VWCE WARS1 WDHD1 WDR19 WDR31 WDR33 WDR45B WDR59 WDR73 WDR83 WIPF1 WNT11 WNT4 WNT7B WNT9B WWOX XAB2 XCL1 XDH XPA XPC XRCC2 XRCC4 XRCC5 XRN1 XYLB YIF1B YIPF1 YIPF2 YIPF5 YKT6 YOD1 YTHDC1 YWHAB YWHAG YWHAH YWHAQ YWHAZ ZBTB20 ZBTB33 ZC3H15 ZC3H6 ZCCHC8 ZFAND2A ZFAND4 ZFHX4 ZFP1 ZFP42 ZFYVE1 ZNF207 ZNF292 ZNF592 ZUP1 ZWINT ZYX ZZZ3

Column: 41598_2019_48746_MOESM5_ESM.xlsx-fibrosis_network_centrality-gene_symbol
Caption: and 12 were significantly enriched for these hub nodes (Bonferroni adjusted p values: 2e-12, 3e-**4**)  Supplementary file 4
Genes (1218): A1CF AAR2 AARS2 ABCB1 ABCE1 ACACB ACKR4 ACTB ACTR10 ACTR2 ACTR3 ACVR2B ADA ADAM20 ADCY1 ADCY10 ADRA2A ADRA2B ADRB2 AEN AGFG1 AJUBA AKAP1 AKAP13 AKAP6 AKAP7 AKAP8 AKAP9 AKR1B10 AKT2 ALDH3A1 ALOX5AP AMOTL1 AMT ANAPC5 ANKHD1 ANKRD28 ANKRD45 ANTXR1 ANXA1 ANXA11 ANXA2 ANXA4 ANXA5 APEX1 APOBEC3B APOBEC3C APOBEC3G APOBEC4 AR ARCN1 ARF4 ARF6 ARFGAP2 ARHGAP31 ARHGAP35 ARHGDIB ARHGEF10L ARHGEF12 ARHGEF16 ARHGEF3 ARHGEF4 ARID1B ARL4A ARL4C ARL8B ARNT ARPC1A ARPC2 ARPC3 ARPC4 ARPC5 ARPC5L ARRDC3 ASAP3 ASB4 ASCC3 ASF1B ASH1L ASPN ATF7IP2 ATG14 ATG2B ATG5 ATP1A1 ATP1B3 ATP6AP2 ATP6V0B ATP6V0E1 ATP6V1F ATP6V1G1 ATXN2 ATXN3 B2M B3GALT1 BAK1 BAMBI BATF BAX BBC3 BCL11B BCL2A1 BCL2L1 BGN BICC1 BLOC1S2 BLOC1S6 BMP1 BMP2 BMPR1B BNIPL BPGM BRCA1 BRD1 BRF1 BRK1 BTG2 BTK BUB1 BUB3 C3AR1 C7 CACNG8 CALD1 CALM1 CALU CAMK2A CAMK2D CAPG CAPN3 CAPZA1 CAPZB CARD14 CARD16 CARS2 CASP1 CASP4 CATSPERG CBFA2T2 CBS CBX3 CCL15 CCL2 CCL20 CCL21 CCL23 CCL3 CCL4 CCN1 CCN4 CCNA2 CCNB1 CCND1 CCNDBP1 CCNE1 CCNY CCNYL1 CCR2 CCR5 CCT4 CCT6A CCT6B CD1E CD2 CD248 CD48 CD5 CD53 CD58 CD59 CD69 CD74 CD82 CD83 CDC42 CDC42EP3 CDC42SE1 CDC45 CDC6 CDC7 CDC73 CDCA8 CDH6 CDH7 CDH8 CDK13 CDK14 CDK2AP1 CDK4 CDKN1A CDKN2B CECR2 CELF1 CENPU CEP164 CFL1 CGN CH25H CHD6 CHI3L1 CHMP4B CHMP5 CHN2 CHRDL2 CHST11 CHST3 CIB1 CIRBP CKS2 CLDN10 CLDN14 CLDN20 CLDN7 CLEC4M CLEC7A CLTA CNKSR2 CNTNAP4 COA7 COBL COL11A1 COL11A2 COL14A1 COL1A1 COL1A2 COL25A1 COL3A1 COL4A1 COL4A2 COL4A6 COL5A1 COL8A2 COMMD5 COMMD6 COPB1 COPZ1 CORO1C CPSF3 CPSF4 CREB3 CREBBP CREBZF CSE1L CSGALNACT2 CTBP1 CTNNA3 CTSA CTSD CTSK CTSS CUL3 CXCL1 CXCL10 CXCL11 CXCL12 CXCL16 CXCL6 CXCL9 CXCR3 CXCR4 CYCS CYSLTR1 CYTH1 CYTH2 DAAM2 DAD1 DAP DAPK1 DBF4 DBF4B DCAF11 DCAF6 DCAF8 DCC DCDC2 DCK DCLRE1B DCN DCTN1 DCUN1D2 DDB1 DDB2 DDX19B DDX20 DDX21 DDX23 DDX5 DEFB1 DERL3 DFFB DGCR8 DGUOK DHX29 DHX38 DIAPH2 DKK3 DLG2 DLG3 DMD DMWD DNAH11 DNAJB7 DNAJC17 DNAJC7 DNHD1 DOK6 DPT DPYD DPYSL3 DPYSL5 DSG1 DSG3 DSN1 DST DSTN DTL DTNA DTNBP1 DUOX1 DUT DVL2 DYNC1I2 DYNLL1 DYNLRB1 DYNLT1 DYNLT2 E2F1 E2F3 EBF2 ECE1 EDN2 EEF1A2 EFEMP1 EFEMP2 EFNB3 EGFR EGR1 EGR2 EIF1 EIF1B EIF2AK4 EIF2S2 EIF2S3 EIF4G3 ELF1 ELMO1 ENG ENO1 ENO2 ENOSF1 ENTPD4 EPCAM EPHA3 EPHA6 EPHB1 EPHB2 ERBB3 ERC1 EREG ERLEC1 ERN1 ERN2 ERVW-1 ESCO1 ESR2 ETF1 ETV6 ETV7 EXOC3 EXOSC2 EZH1 F12 F2 F2R F2RL1 F2RL2 F3 FAAH FABP5 FADD FARP2 FARSB FAS FAT1 FBLN5 FBXL13 FBXO15 FBXO25 FBXO28 FBXO31 FBXO43 FCGR2A FDXR FEN1 FER FERMT2 FES FGD1 FGD4 FGF14 FGFR2 FGFR4 FGL2 FGR FKRP FLT4 FMNL2 FMNL3 FMOD FMR1 FOS FPGS FPR3 FRAT2 FRYL FSTL3 FUT2 FXYD2 FZD1 G6PC1 GAB1 GALE GAR1 GCKR GCM1 GCNT2 GDF15 GEM GEMIN2 GEMIN4 GGCT GGT5 GIGYF1 GIGYF2 GINS2 GINS3 GLIPR1 GLIPR2 GLIS2 GLRX2 GLUD2 GLYCTK GMIP GMNN GMPS GNA12 GNA13 GNAI3 GNB2 GNG10 GNG12 GNG5 GNRH2 GOLPH3 GPC3 GPC4 GPC6 GPN1 GPNMB GPR65 GPX1 GPX3 GPX7 GRB10 GRB14 GREB1 GRIK2 GRK7 GSN GSS GSTO1 GSTP1 GSTT1 GTF2F2 GTF3C6 GUCY1A1 GZMA H1-3 H1-5 H2AC12 H2AC13 H2AC14 H2AC8 H2AX H2AZ1 H2BC17 H2BC3 H3C1 HAP1 HCAR1 HDAC5 HDLBP HECTD1 HELLS HEYL HGF HLA-B HLA-DRA HLA-DRB1 HM13 HMGN1 HMMR HNF1A HOMER2 HPS4 HPSE HSBP1 HSP90AA1 HSPA4 HSPA4L HTR2A HTR2B HTR3B HTR7 HTRA1 HUS1 HYAL2 HYDIN ICMT ID1 IER3 IER5 IFI30 IFNGR1 IFNGR2 IFT122 IFT172 IFT43 IFT57 IFT81 IGFBP7 IGSF5 IHH IKBKE IL18 IL1B IL23R IL2RG IL32 IL6R ILK ING5 INPP5B IQGAP3 IRAK1 IRS1 ISCU ISLR ITCH ITGA10 ITGA4 ITGAV ITGAX ITGB1 ITGB2 ITGB7 ITIH4 ITM2B ITPKC ITPR2 JAG1 JMJD1C JUNB KANK1 KCTD10 KDELR3 KDM5A KDM7A KDR KHDRBS1 KIF2A KIF5B KITLG KLC1 KLC4 KLF12 KLF6 KLHL8 KLHL9 KLRC3 KLRD1 KMT2A KPNA2 KPNA3 KRAS KRT10 KRT18 KRT8 KTN1 LAMA2 LAMC3 LAMP2 LAMTOR3 LAMTOR5 LANCL2 LAPTM5 LARP6 LCP1 LEF1 LGALS3 LGALS9 LHX6 LHX9 LIG4 LLGL2 LMO7 LOXL1 LRIG1 LRP5 LRP6 LRRC32 LRRC47 LRRFIP2 LRRTM3 LRRTM4 LSM1 LSM14B LSM2 LSM4 LSM5 LTV1 LUM LYN LYZ MACROH2A1 MAD2L1 MAD2L1BP MAGED2 MAGI1 MAGI2 MAML3 MAOA MAP1A MAP1LC3B MAP3K1 MAP9 MAPK1 MAPKAP1 MAPRE1 MARCKS MARS2 MC2R MCL1 MCM3 MCM6 MDH1B MDM2 MEAF6 MED13 MED7 MET MFAP4 MGMT MIB2 MICAL3 MKI67 MKKS MMP19 MMP2 MMP7 MMP9 MOB1A MOB1B MOB4 MON2 MORF4L1 MORF4L2 MOXD1 MPDZ MPLKIP MPRIP MPZL1 MR1 MRAS MRFAP1 MRPL13 MRPL15 MRPL22 MRPL42 MRPL44 MRPL47 MRPL50 MRPS5 MRPS6 MRTFA MSH2 MSN MTHFD1 MTHFD1L MTHFD2 MTHFR MTMR11 MTMR2 MTMR4 MTPN MTSS1 MUTYH MYBL2 MYC MYCBP MYH3 MYH7B MYL12B MYL6 MYLK4 MYO18A MYO9A MYOF MZT1 NAAA NAGS NALCN NANOG NAP1L1 NAP1L5 NASP NBN NCAPH NCF2 NCOA2 NCOR1 NDEL1 NDST1 NEDD4 NEURL1B NFASC NFKBIE NFX1 NIFK NISCH NKD2 NKTR NLRP12 NME1 NME2 NMI NOAZFP NOP9 NPC2 NPFFR1 NPM1 NR1I2 NR2C2 NR3C2 NR5A2 NRAS NTN4 NUDCD3 NUMA1 NUP160 NUP210 NUP98 NXT1 OLA1 ORC1 ORC4 PAIP1 PAIP2B PAK1IP1 PAN2 PBK PCBP1 PCNA PCOLCE2 PCSK1 PCSK2 PDE1A PDE6A PDE6D PDGFRA PDRG1 PEA15 PERP PEX5 PEX5L PFDN4 PFN1 PGM1 PHF19 PHLPP1 PI4K2A PIR PIRT PITPNM3 PIWIL1 PKD1 PKD2L2 PKDCC PLA2G5 PLAU PLEKHM3 PLIN3 PLIN5 PLK2 PLXNC1 PMP2 PNISR PNRC2 PODN POLL POLQ POLR1D POLR2G POLR2K POLR3A POLR3E POMT1 PPA1 PPA2 PPARA PPEF1 PPIA PPIL1 PPL PPM1D PPP1R1A PPP1R8 PPP2CB PPP2R5C PPP2R5E PPP6R2 PRDM10 PRDX4 PRICKLE3 PRKX PROC PRPF3 PRR13 PRR5 PRXL2B PSEN1 PSMA1 PSMA4 PSMA6 PSMB2 PSMB5 PSMC2 PSMD10 PSMD14 PSME3 PTGDR2 PTGDS PTGES3 PTGES3L PTGFRN PTGIS PTK2B PTMA PTPRK PTTG1 PUM1 PXDNL PYCARD RAB1A RAB34 RAB3A RAB40AL RABEP1 RABIF RAC1 RAD52 RAD9B RAF1 RALB RALGAPA1 RAN RAP1A RAP1B RAP2A RAP2B RARG RASEF RASSF2 RASSF3 RASSF4 RB1 RBBP4 RBBP6 RBBP7 RBFOX2 RBL2 RBM10 RBM25 RBM5 RBX1 RCC2 RCHY1 RECK RECQL REEP3 REG4 RELN REV1 RFC1 RFC4 RFX5 RGCC RGPD3 RGPD5 RGS1 RGS10 RGS4 RHEB RHOA RHOC RHOD RHOG RICTOR RIMS2 RNASEK RND3 RNF19B RNF217 ROBO1 RORA RORC RPF1 RPL17 RPL22L1 RPL31 RPL9 RPS16 RPS6KA5 RPS6KB1 RRAGA RRAGC RRAS RRM2B RUVBL2 S100A10 S100A11 S100A13 S100A4 S100A6 S1PR2 SAE1 SAFB SAFB2 SAG SALL4 SARDH SATB1 SCAI SCN2A SCN8A SCNN1G SCO2 SDC2 SDCBP SDCCAG8 SEC31B SEC61A2 SEL1L3 SEMA4C SEMA7A SEPSECS SEPTIN6 SEPTIN7 SEPTIN8 SERPINB1 SERPINB6 SERPINB8 SERPINB9 SERPINE2 SERTAD1 SET SETD2 SETDB1 SF3B1 SFI1 SGK1 SH2D3A SH3BGRL SH3GLB1 SH3KBP1 SH3PXD2A SHC4 SHF SHPK SHPRH SIK2 SIRPA SIRT1 SIRT3 SIRT5 SKA2 SKP1 SLBP SLC13A4 SLC1A3 SLC26A2 SLC27A1 SLC27A5 SLC28A2 SLC29A3 SLC45A3 SLC7A1 SLCO1A2 SLCO1B3 SMARCA2 SMARCE1 SMG1 SMTN SNAI1 SNAPC4 SNRNP70 SNRPB SNRPD1 SNTG1 SNX3 SNX6 SNX7 SORBS1 SORL1 SOX4 SOX9 SPA17 SPAG9 SPARC SPC25 SPCS3 SPEN SPOP SPOPL SPP1 SRA1 SRC SRGAP3 SRGN SRP19 SRPX2 SRSF11 SRSF5 SRXN1 SSB SSBP2 SSR1 SSR3 ST13 ST3GAL1 STAR STARD13 STARD3NL STARD8 STAT5B STK17A STK17B STK3 STMN1 STMN2 STRAP STRN3 STX11 STX7 SUDS3 SUN1 SUN2 SUPT6H SUV39H2 SVIL SYCP1 SYDE2 SYK SYNE1 SYNE2 SYNJ2 SYT1 TAF1 TAF13 TAF6L TAF8 TAF9 TAGLN2 TARS2 TAX1BP1 TAX1BP3 TBC1D22B TBC1D7 TBK1 TCEA3 TCEANC TCF7L1 TDP2 TFIP11 TGFB1 TGFBI THBD THBS1 THBS2 THRB THY1 TICRR TIMP1 TIMP2 TIPRL TJP2 TLR3 TLR7 TMED5 TMED7 TMSB10 TMSB4X TMTC1 TMX1 TNF TNFRSF10B TNFRSF10D TNFRSF21 TNKS TNRC6B TNRC6C TOMM34 TOP1 TOP2A TPH1 TPH2 TPM4 TRAM1 TRAP1 TRAPPC1 TRAPPC13 TRAPPC3 TRAPPC8 TREM2 TRIM9 TRPV1 TSC1 TSC2 TSG101 TSHR TSHZ1 TSPO TSPYL6 TTC21B TTC4 TTC6 TTF2 TUBA1A TUBG1 TUBGCP6 TWF1 TWSG1 TXN TXNDC17 TXNDC9 TXNL1 TYMS UBD UBE2A UBE2C UBE2E1 UBE2E2 UBE2J1 UBE2K UBE2L3 UBE2N UBE2T UBE2V2 UBE2Z UBLCP1 UBR2 UBR3 UBR4 UBR5 UBTF UNC5B UNC79 UNC80 UNK UPF2 UQCRQ USP14 USP33 UTP18 UTP3 VAMP5 VAMP7 VAMP8 VAPA VARS1 VCAN VEGFA VIM VMP1 VPS13B VPS26A WDFY3 WDHD1 WDR20 WDR33 WDR59 WDR83 WFDC2 WIPF1 WNT4 WNT7B WWOX XAB2 XRCC2 XRCC4 YAP1 YEATS4 YKT6 YWHAB YWHAH YWHAQ YWHAZ ZBTB4 ZBTB5 ZC3H6 ZFP1 ZFP64 ZFYVE1 ZFYVE28 ZRANB1 ZWINT ZXDC ZYX
